Gene lists read by software from the paper's tables and supplementary files (Rummagene). Names were converted to human gene symbols, whatever the organism studied; row order is not kept.

Genes (1079): A2ML1, AADAC, AADACL2, ABCA12, ABCA5, ABHD12B, ABHD5, ABI3BP, ABLIM1, ABTB3, ACAA2, ACER1, ACKR1, ACKR4, ACP3, ACSBG1, ACSS1, ACTR3C, ADAM2, ADAM33, ADAMTS15, ADAMTS2, ADCY2, ADCYAP1, ADGRD1, ADGRF4, ADGRL3, ADH1B, ADIPOQ, ADIRF, ADM5, ADTRP, AGR2, AHNAK, AHNAK2, AKR1B10, AKR1C1, AKR1C2, AKR1C3, ALDH3A1, ALDH3B2, ALOX12, ALOX12B, ALOX15, ALOX15B, ALOXE3, ALS2CL, ANAPC5, ANK2, ANK3, ANKRD22, ANKRD30BL, ANKRD35, ANO1, ANO9, ANXA1, ANXA3, ANXA8, ANXA8L1, ANXA9, AOPEP, AP1G2, AP1M2, APCDD1, APELA, AQP3, AQP5, AR, AREG, ARG1, ARHGEF28, ARHGEF37, ARHGEF4, ARHGEF40, ARID2, ARK2C, ARMC8, ASAP3, ASPA, ASPN, ASPRV1, ASS1, ATP13A4, ATP2C2, ATP6V0A4, ATP6V1B1, ATP6V1C2, AUTS2, AWAT1, AZGP1, BASP1, BBOX1, BCAN, BCL11A, BCL11B, BCL2L10, BDKRB2, BHMT2, BICDL2, BMAL2, BNC1, BNIPL, BOC, BPIFC, BPY2, BSPRY, BTBD18, BTC, C11orf52, C15orf62, C19orf33, C1QTNF12, C1QTNF7, C1orf116, C1orf210, C1orf56, C5orf46, C5orf63, C6orf132, C6orf141, CA12, CA2, CA6, CACNB2, CACNB4, CALML3, CALML5, CAMK1D, CAMSAP3, CAPNS2, CARD18, CASP14, CASZ1, CBLC, CCAR1, CCBE1, CCDC3, CCDC68, CCDC7, CCDC80, CCDC85A, CCL19, CCL22, CCL27, CCN5, CCN6, CD1A, CD1B, CD1C, CD207, CD24, CD36, CDA, CDC50B, CDH1, CDH13, CDH26, CDH3, CDHR1, CDS1, CDSN, CEACAM19, CEACAM5, CEACAM6, CEP126, CEP57L1, CEP68, CERS3, CES4A, CFAP251, CFAP70, CFD, CFLAR, CFP, CFTR, CGB7, CGNL1, CHAD, CHI3L1, CHMP4C, CHP2, CIDEA, CKMT1A, CKMT1B, CLCA2, CLCA4, CLDN1, CLDN4, CLDN8, CLEC12B, CLEC2B, CLEC3B, CLEC4G, CLIC3, CLIP1, CLTB, CMA1, CMKLR2, CNFN, CNGB1, CNKSR1, CNTN1, COBL, COG2, COL13A1, COL17A1, COL1A1, COL1A2, COL20A1, COL21A1, COL3A1, COL4A5, COL4A6, COL6A5, COL6A6, COL7A1, COL8A2, COPB1, CORIN, COXFA4L2, CPA1, CPA3, CPA4, CPZ, CRABP2, CRB3, CRCT1, CRIP1, CRISP3, CRY2, CRYBG2, CSMD1, CST6, CSTA, CTNNBIP1, CTRB1, CTRB2, CTSG, CTSV, CWH43, CX3CR1, CXADR, CXCL14, CYB5R2, CYLC1, CYP26B1, CYP27C1, CYP2C18, CYP2E1, CYP39A1, CYP3A5, CYP3A7-CYP3A51P, CYP4B1, CYP4F12, CYP4F2, CYP4F22, CYP4F3, CYP4F8, CYP7B1, CYSRT1, DAAM1, DACH1, DAPL1, DAZ1, DAZ2, DAZ3, DAZ4, DCD, DCLK1, DCN, DDX17, DDX50, DEFB1, DEFB103A, DEFB103B, DEFB4A, DEFB4B, DEGS2, DENND2C, DGAT2, DHCR7, DIO2, DKK3, DLG5, DLX3, DLX5, DMKN, DNASE1L2, DNASE1L3, DPP10, DPP6, DPT, DSC1, DSC2, DSC3, DSG1, DSG3, DSP, DST, DUOX1, DUOX2, DUOXA1, DUX1, DUX3, DUX5, DYNLRB2, ECE2, ECHDC2, ECM2, EDNRA, EFCAB6, EFHB, EFNA3, EFS, EGFR, EGLN3, EHF, EIF1AY, EIF3F, ELF5, ELL2, ELMO3, ELMOD1, ELOVL3, ELOVL4, ELOVL7, EMCN, EML1, EMP2, EMX2, ENDOU, EPB41L4A, EPB41L4B, EPB41L5, EPCAM, EPG5, EPHB6, EPHX3, EPN3, EPPK1, EPS8L1, EPS8L2, EREG, ERICH5, ESRP1, ESRP2, ESYT3, ETS2, EVPL, EXOSC7, EXPH5, EYA2, F2RL1, F2RL2, F3, FA2H, FAAH2, FABP5, FAM107A, FAM110C, FAM153A, FAT2, FBLN1, FBLN2, FBLN5, FBN1, FBXL13, FBXL8, FCER1A, FCGBP, FERMT1, FETUB, FGF18, FGFBP1, FGFR2, FGFR3, FLG, FLG2, FMO1, FOXN1, FOXP4, FOXQ1, FRZB, FXYD3, FZD10, GABRE, GADD45GIP1, GALK1, GALNT6, GAN, GATA3, GBP6, GDA, GDPD3, GFRA1, GGT6, GIPC2, GJA1, GJB2, GJB3, GJB5, GJB6, GLB1L3, GLDN, GLS2, GLTP, GMPR, GNAL, GNLY, GP1BB, GPAT2, GPC1, GPD1, GPLD1, GPM6A, GPR15LG, GPR17, GPR78, GPR87, GPT2, GPX2, GRAMD2B, GREM1, GREP1, GRHL1, GRHL2, GRHL3, GRIA3, GRIN2A, GRTP1, GSDMC, GSTA3, GSTA4, GSTO2, GTF2IRD2, HAL, HAS3, HAUS7, HCAR3, HEBP2, HES2, HGD, HIP1R, HLA-DQB2, HLA-DRB4, HLF, HMGCLL1, HMGCS2, HOOK1, HOPX, HOXA9, HPGD, HR, HS3ST6, HSD11B2, HSD17B2, HSD3B1, HSDL2, HSPB2, HSPB8, HTRA1, HYAL4, ID1, ID4, IDE, IFFO2, IFI27, IFNLR1, IGFL1, IGFL2, IL17B, IL18, IL1R2, IL1RN, IL20RA, IL20RB, IL22RA1, IL22RA2, IL26, IL36G, IL36R, IL36RN, IL37, IL38, IMPA2, INA, INAVA, IRF6, IRX1, IRX2, IRX3, IRX4, IRX5, ITGB4, ITGB6, ITGBL1, IVL, JAG2, JMJD7-PLA2G4B, JUP, KCNC2, KCND3, KCNIP3, KCNJ12, KCNJ18, KCNK1, KCNK6, KCNK7, KCTD11, KCTD4, KDF1, KDM4C, KDSR, KIAA0513, KIAA1217, KIAA1671, KIF1C, KIF24, KIT, KITLG, KLC3, KLF4, KLF5, KLF8, KLK10, KLK11, KLK12, KLK13, KLK5, KLK6, KLK7, KLK8, KLK9, KPLCE, KREMEN1, KRT1, KRT10, KRT14, KRT15, KRT16, KRT17, KRT19, KRT2, KRT23, KRT27, KRT31, KRT33A, KRT34, KRT35, KRT5, KRT6A, KRT6B, KRT6C, KRT7, KRT75, KRT77, KRT78, KRT79, KRT8, KRT80, KRT9, KRTAP17-1, KRTDAP, KY, LAD1, LAMA2, LAMA3, LAMB3, LAMB4, LAMC2, LAMP3, LCE1B, LCE2B, LCE3D, LCN2, LFNG, LGALS2, LGALS7, LGALS7B, LGALSL, LGR5, LGR6, LIMK2, LLGL2, LMO7, LNX1, LOC100653049, LPAR3, LRATD1, LRG1, LRRC15, LRRC2, LRRC8E, LRRN1, LRRN4CL, LSR, LTB4R, LTC4S, LTF, LY6D, LY6G6C, LY6K, LYNX1, LYPD3, LYPD5, LYPD6B, MAB21L3, MAB21L4, MACF1, MAF, MAGI1, MAL, MAL2, MALL, MAOA, MAP2, MAP7, MAPK13, MARCHF3, MARVELD2, MARVELD3, MASP1, MAST4, MDN1, ME1, MEAK7, MEGF6, MEOX1, MFAP3L, MFAP4, MFAP5, MGST1, MICAL2, MMP1, MMP10, MMP13, MMP28, MMP3, MOGAT1, MPP7, MPZL2, MPZL3, MR1, MS4A2, MSMB, MSS51, MST1R, MSTN, MUC1, MUC15, MUC20, MUCL1, MUSK, MXRA5, MYLK3, MYO5B, MYOF, MYZAP, NANOG, NAV3, NCKAP5, NDRG4, NEBL, NECTIN4, NEXMIF, NFATC2, NFIB, NFIX, NGEF, NHS, NHSL3, NIPAL1, NIPAL2, NIPAL4, NKAPL, NKD2, NKTR, NLGN4Y, NLRP1, NLRP2, NMU, NOS1, NPNT, NSD1, NTF4, NTRK2, NUP153, OCLN, OGA, OGN, OLFM1, OLFML2A, OMD, OSR1, OSR2, OTUB2, OVOL1, P2RY14, PADI1, PAK6, PALMD, PAPPA, PARD6G, PARM1, PATJ, PBX1, PCCB, PCDH19, PCDHGB7, PCP4, PCP4L1, PCSK2, PDE4DIP, PDGFRA, PDLIM4, PDLIM5, PDZD2, PDZK1, PDZK1IP1, PER2, PERP, PGC, PHLDB2, PI3, PID1, PIP, PITPNM3, PITX1, PKNOX2, PKP1, PKP3, PLA2G3, PLA2G4B, PLA2R1, PLAC9, PLAGL1, PLEKHA6, PLIN1, PLIN4, PLLP, PLSCR1, PLSCR2, PLXDC2, PLXNA4, PM20D1, PMEPA1, PMP22, PNLIP, PNLIPRP3, POF1B, POGK, POLR3E, PON3, POSTN, POU2F3, PPL, PPM1J, PPP1R12B, PPP1R13L, PPP1R14C, PPP1R36, PPP2R2C, PRDM16, PRDM6, PRELP, PROM2, PRRG4, PRRX2, PRSS2, PRSS23, PRSS27, PRSS3, PRSS53, PRSS8, PSAPL1, PSMG4, PSORS1C2, PTGER3, PTGFR, PTGS1, PTK6, PTN, PTPN21, PTPN3, PTPRF, PYDC1, QSOX1, RAB25, RAB27B, RAB3B, RAB3IP, RAB7B, RAET1E, RALGAPA2, RAPGEFL1, RASSF10, RASSF4, RASSF6, RBM46, RCAN2, RDH12, RDH13, RERG, RERGL, RFPL1, RGCC, RGS13, RHBDL2, RHCG, RHEX, RHOD, RHOV, RIMS3, RIPOR3, RNASE7, RNF125, RNF128, RNF180, RNF217, RNF39, RNPC3, RORA, RPP30, RPTN, RSPO4, RUNX1T1, S100A10, S100A12, S100A14, S100A2, S100A4, S100A7, S100A7A, S100A8, S100A9, S100P, S1PR5, SAA1, SAA2, SACK1A, SACK1B, SACK1C, SACK1F, SACK1G, SACK1H, SARM1, SBSN, SCARA5, SCEL, SCGB1D2, SCGB2A1, SCGB2A2, SCIN, SCN4B, SCNN1A, SCNN1B, SCNN1G, SCUBE2, SDC1, SDCBP2, SDK2, SDR16C5, SDR42E1, SDR9C7, SELE, SEMA6A, SEPTIN5, SERPINA12, SERPINB13, SERPINB2, SERPINB3, SERPINB4, SERPINB5, SERPINB6, SERPINB7, SERTAD4, SFN, SFRP2, SFRP5, SFTPD, SGPP2, SH2D3A, SH3BP2, SH3D19, SH3RF2, SHANK2, SHC3, SIM1, SLC15A1, SLC16A10, SLC16A14, SLC17A1, SLC18A2, SLC1A6, SLC22A23, SLC22A3, SLC24A3, SLC25A42, SLC26A9, SLC27A2, SLC28A3, SLC2A12, SLC30A10, SLC39A2, SLC46A2, SLC4A11, SLC5A1, SLC60A1, SLC6A14, SLC6A2, SLIT3, SLITRK4, SLITRK6, SLPI, SLURP1, SMAD1, SMIM5, SMOC2, SMPD3, SOSTDC1, SOX15, SOX7, SOX9, SPATA18, SPIB, SPINK5, SPINK6, SPINK7, SPINT1, SPINT2, SPON1, SPRR1A, SPRR1B, SPRR2B, SPRR2G, SPRR3, SPRR4, SPTLC3, SPTSSB, SRD5A1, SRGAP2, ST6GALNAC1, STAP2, STARD5, STEAP4, STMN2, STON2, STX19, STYK1, SULT1E1, SULT2B1, SUSD4, SVEP1, SYCP1, SYNE1, SYTL1, SYTL3, TACC2, TACR1, TACSTD2, TBX1, TC2N, TCHH, TCN1, TCP11L2, TENM2, TENM4, TENT5B, TFAP2B, TFAP2C, TFCP2L1, TGM1, TGM3, THBS2, THRAP3, THRB, THRSP, TIAM1, TIMP4, TINCR, TIPE3, TJP2, TLK2, TM4SF1, TMC5, TMEM154, TMEM184A, TMEM213, TMEM40, TMEM45A, TMEM45B, TMEM79, TMPRSS11D, TMPRSS11E, TMPRSS13, TMPRSS4, TNC, TNFRSF17, TNFSF10, TNN, TNS4, TNXB, TOP6BL, TOX3, TP53AIP1, TP63, TPD52L1, TPPP, TPPP3, TPRG1, TPSAB1, TPSB2, TREX2, TRIM10, TRIM29, TRIM7, TRIM73, TRPC6, TRPM1, TSGA10IP, TST, TTC22, TTC9, TUBA4A, TUFT1, TWIST2, TXNRD1, TYRP1, UBE2I, UBE2QL1, UGT1A1, UGT1A10, UGT1A3, UGT1A4, UGT1A5, UGT1A6, UGT1A7, UGT1A8, UGT1A9, UNC93A, USP2, USP9Y, UTY, VIP, VIPR1, VSIG10L, VSNL1, VSTM4, WDFY2, WFDC12, WFDC5, WIF1, WNK2, WNT16, WNT2B, WNT3, WNT4, WNT5A, WNT5B, XG, XKRX, XPNPEP2, YME1L1, ZBTB20, ZBTB7C, ZDHHC11, ZFP42, ZFY, ZG16B, ZNF185, ZNF277, ZNF292, ZNF296, ZNF620, ZNF662, ZNF677, ZNF750, ZNF80, ZNRF1
Column: 12916_2017_851_MOESM1_ESM.xls-S17-Unnamed_23

Genes (648): ABCA12, ABLIM1, ACAP1, ACKR1, ACKR4, ACP3, ACSBG1, ACSM5, ADAMDEC1, ADAP1, ADCY2, ADIRF, AHNAK, AHNAK2, AKR1B10, AKR1C1, AKR1C2, AKR1C3, ALDH2, ALDH3A1, ALDH3A2, ALDH3B2, ALOX12B, ALOX15B, ALOXE3, ANGPTL4, ANGPTL7, ANK3, ANPEP, ANXA8, ANXA8L1, ANXA9, AOPEP, AP1G2, AP1M2, APBA2, APOBR, AQP1, AQP3, ARFRP1, ARG1, ARHGEF4, ARL14, ARL4D, ASAP3, ASS1, ATP2C2, ATXN3, AVPR1B, AZGP1, B3GALT4, BAIAP3, BBOX1, BCAM, BCAN, BDKRB2, BICD2, BMP7, BNC1, C1orf116, CA12, CA2, CA6, CALML3, CALML5, CAPG, CAPN1, CAVIN1, CBLC, CCDC69, CCL14, CCL18, CCL19, CCL21, CCL22, CCL27, CCN5, CCND1, CD1C, CD1E, CD207, CD24, CD9, CDA, CDCP1, CDH1, CDH13, CDH3, CDHR1, CDK10, CDKN1C, CDS1, CDSN, CDYL, CEACAM6, CEBPA, CEBPD, CERS4, CFAP410, CFD, CFH, CFP, CHIT1, CHP2, CIDEA, CKMT1A, CKMT1B, CLCA2, CLCA4, CLDN4, CLDN5, CLEC10A, CLEC3B, CLIC3, CLTB, CLU, CNN1, COBL, COL16A1, COL17A1, COL18A1, COL4A5, COL6A2, COL7A1, COL8A2, COMP, CORIN, COX7A1, COXFA4L2, CPA3, CRABP2, CRCT1, CRIP1, CRISPLD2, CRLF1, CRTAC1, CRYBG2, CSRP2, CST6, CST7, CSTA, CTNNBIP1, CTSF, CTSG, CTSV, CWH43, CXADR, CXCL12, CXCL14, CXCR2, CYP26B1, CYP4B1, CYP4F12, CYP4F2, CYP4F8, CYTL1, DCLK2, DCN, DCT, DEFB1, DEFB4A, DEFB4B, DHCR24, DIO2, DKK3, DMP1, DOK4, DPT, DSC1, DSC2, DSC3, DSG1, DSG3, DSP, DST, DSTYK, DUOX1, DUSP1, EDN1, EFNA1, EFNA3, EFNB2, EFS, EGFR, EHD2, EHF, ELMO3, ELN, ELOVL4, EMID1, EMP2, EMX2, ENDOU, EPHA1, EPHA4, EPHB6, EPHX3, EPN1, EPN3, EPPK1, EPS8L1, EPS8L2, EREG, ESRP2, EVPL, EXOSC7, EXPH5, F13A1, F2RL1, F3, FA2H, FABP5, FADS2, FAM107A, FBLN1, FBLN2, FCER1A, FCGBP, FCGRT, FERMT1, FGFBP1, FGFR2, FGFR3, FHOD3, FLG, FLT3LG, FOSL2, FOXN3, FOXO4, FRY, FRZB, FUT7, FXYD1, FXYD3, FZD10, GADD45B, GALNT6, GAS6, GATA3, GFOD2, GGT5, GJA1, GJB3, GJB5, GLTP, GMPR, GNA15, GNAL, GP1BB, GPC1, GPM6A, GPR143, GPR87, GPRC5C, GPT, GPX2, GPX3, GRHL2, GSTT1, HAL, HCAR3, HCFC1R1, HEBP2, HIP1R, HLA-DQA1, HLA-DQB1, HLA-DQB2, HLF, HOMER2, HOOK1, HOPX, HOXA9, HPGD, HR, HRAS, HSD11B2, HSD17B1, HSPB8, HYAL1, ID1, ID4, IFI27, IGFBP7, IL1R2, IL1RN, IL20RA, IL22RA1, IL26, IL32, IL36RN, IL37, IL4R, IL7R, IMPA2, INAVA, INHBA, INHBB, INO80B, IRF6, IRX4, IRX5, ITGB4, ITGBL1, IVL, JAG2, JMJD7, JMJD7-PLA2G4B, JUN, JUND, JUP, KAZN, KCND3, KCNJ12, KCNJ15, KCNJ18, KCNK1, KCNK7, KDM4B, KIF1C, KIT, KLF13, KLF4, KLF5, KLK10, KLK11, KLK5, KLK6, KLK7, KLK8, KMT2D, KPLCE, KRT1, KRT10, KRT13, KRT14, KRT15, KRT16, KRT17, KRT19, KRT2, KRT23, KRT31, KRT33A, KRT5, KRT6A, KRT6B, KRT6C, KRT7, KRT75, KRT8, KRT9, LAD1, LAMA2, LAMA3, LAMB3, LAMC2, LAMC3, LAMP1, LAMP3, LCE2B, LCN2, LGALS2, LGALS7, LGALS7B, LGALSL, LIMK2, LLGL2, LMF1, LMNA, LMOD1, LOXL1, LRP3, LSR, LTB4R, LTB4R2, LTBP1, LTF, LY6D, LY6G6C, LYPD3, LYZ, MAF, MAL, MALL, MAOB, MAP4, MAP7, MAPK13, MAPKBP1, MARK2, MAST4, MBP, MEX3D, MFAP4, MFSD12, MGMT, MICALL1, MINK1, MLANA, MLXIPL, MMP1, MMP17, MMP19, MMP2, MMP28, MMP7, MPZL2, MSRB2, MT1E, MT1M, MT1X, MUC1, MYH11, MYL9, MYO1D, MYO6, NAAA, NDRG1, NDRG2, NDRG4, NEBL, NEFH, NFATC4, NFKBIA, NIBAN1, NMU, NOD2, NOL3, NOTCH3, NPIPA1, NPIPA5, NPIPB15, NPIPB3, NPIPB6, NSG1, NTM, NTRK2, NYNRIN, OCA2, OLFM1, OLFML2A, OSR2, OTUB2, OVOL2, PAH, PAK6, PALLD, PALMD, PARD3, PBX1, PCSK2, PDE2A, PDLIM1, PDLIM4, PDPN, PDZD2, PDZK1IP1, PER1, PERP, PHYHIP, PI3, PID1, PINLYP, PIP, PITX1, PKLR, PKP1, PKP3, PLA2G3, PLA2G4B, PLBD1, PLEC, PLEK2, PLEKHG3, PLPP3, PLPPR3, PLPPR4, PMEL, POF1B, POU2F3, POU3F1, POU3F3, PPL, PPP1R13L, PRDM1, PRELP, PRRG4, PRRX2, PRSS12, PRSS2, PRSS3, PRSS53, PRSS8, PSMD11, PSORS1C2, PTGDS, PTGFR, PTK6, PTN, PTPRF, PYCARD, QPCT, RAB25, RAB27B, RAB40B, RAD21L1, RAI2, RAPGEFL1, RASA4, RASA4B, RASAL1, RGS14, RGS5, RHCG, RHOD, RIMS3, RNF24, RNF39, RNF43, RORA, RPL23, RPS11, RUNX1T1, RUNX3, RXRA, S100A14, S100A2, S100A7, S100A8, S100A9, S100P, SAA1, SAA2, SAA2-SAA4, SCEL, SCGB1D2, SCGB2A2, SCNN1A, SCNN1B, SCUBE2, SDC1, SELE, SEMA3F, SEPTIN5, SERPINA10, SERPINB13, SERPINB2, SERPINB3, SERPINB4, SERPINB5, SERPINB7, SFN, SH2D3A, SIGLEC6, SLC10A3, SLC15A1, SLC16A7, SLC22A1, SLC24A3, SLC39A2, SLC9A2, SLCO3A1, SLCO4A1, SLIT3, SLPI, SLURP1, SMPD3, SORBS2, SOSTDC1, SOX15, SOX4, SOX9, SPINK5, SPINT1, SPINT2, SPON1, SPRR1A, SPRR1B, SPRR2B, SPRR3, SPTBN2, SSH3, ST14, STAP2, STARD5, STEAP4, STMN2, STXBP6, SULT2B1, SUSD4, SVEP1, TACC2, TACSTD2, TCF3, TENM4, TFAP2B, TFAP2C, TGM1, TGM3, TGM5, THBD, TK2, TMEM134, TMEM45A, TMPRSS4, TMT1A, TNFSF10, TNS4, TNXB, TOP6BL, TP53AIP1, TP63, TPD52L1, TPPP3, TPSAB1, TPSB2, TRIM29, TSKU, TST, TUBA4A, TUFT1, TYRP1, UGT1A1, UGT1A10, UGT1A3, UGT1A4, UGT1A5, UGT1A6, UGT1A7, UGT1A8, UGT1A9, UNC5B, UNC93A, USP2, VDR, VSNL1, VSTM4, WNT3, WNT4, WNT5A, YBX3, ZC3H12A, ZFP36, ZFP36L2, ZNF185, ZNF205, ZNF385D, ZNF750
Column: 12916_2017_851_MOESM1_ESM.xls-S17-Unnamed_24

Genes (19): ANK2, CDYL, EPAS1, EPHX3, GALNT3, GJA1, GJB2, GSTO2, HES5, HOXA9, KRT27, MPZL2, NMU, RASSF10, RBP1, SFRP2, TFAP2B, THRB, TNFSF10
Column: 12916_2017_851_MOESM1_ESM.xls-S17-Unnamed_25

Genes (904): A2M, AADAT, AASDHPPT, ABCE1, ABI2, ACBD3, ACSL3, ACSL4, ACTR3, ADAM28, ADAMTS20, ADAMTS3, ADAMTS4, ADCY1, ADGRA3, ADH5, ADI1, ADORA3, ADSL, AEBP1, AFG2A, AGL, AGPAT5, AGPS, AGT, AICDA, AIDA, AIFM1, AIM2, AKIRIN1, ALDH1A1, ALDH1A3, ALG6, AMOT, AMPD1, ANAPC5, ANAPC7, ANGPT1, ANKIB1, ANKRD10, ANKRD17, ANKS1A, ANLN, ANO4, ANXA5, AP1AR, AP1S2, API5, APIP, APOC1, ARAP3, ARHGAP11A, ARHGAP18, ARHGAP21, ARID5B, ARL1, ARL6IP1, ARMC1, ARMCX3, ARPC1B, ARPP21, ASAP1, ASAP2, ASB9, ASNSD1, ASPH, ASPM, ATF2, ATM, ATP11C, ATP2A2, ATP6V1B2, ATP6V1C1, ATP6V1H, ATXN2, B3GNT2, B4GALT5, B4GALT6, BCAN, BCL2A1, BDP1, BFAR, BICD1, BIRC2, BIRC5, BLM, BRIP1, BTBD1, BTN3A1, BUB1, BUB1B, C17orf58, C1GALT1, C1QA, C1QB, C2CD5, C5orf15, C5orf22, C7orf25, C8orf48, CA3, CAB39, CADPS2, CALU, CAND1, CANX, CAPRIN1, CARD8, CASD1, CASP2, CBFB, CBLB, CBX3, CCDC34, CCDC43, CCDC50, CCDC93, CCNA2, CCNG1, CCPG1, CCR1, CCT5, CCT6A, CD164, CD5L, CD72, CD83, CDC25A, CDC40, CDC5L, CDC6, CDC7, CDCA5, CDCA7, CDH19, CDH2, CDIN1, CDK17, CDK2AP1, CDK6, CEACAM1, CEBPZ, CENPA, CENPF, CENPI, CENPK, CENPN, CEP170, CEP55, CFL2, CGGBP1, CGREF1, CHD1L, CHD9, CHEK1, CHML, CHORDC1, CIP2A, CIT, CKAP2, CKAP2L, CKAP4, CKS2, CLDN12, CLIC4, CMAS, CNBP, CNN3, CNOT1, COG6, COL11A1, COL11A2, COL12A1, COL22A1, COL24A1, COLEC11, COLGALT2, COX15, CPAP, CPD, CPNE5, CPSF6, CR1L, CR2, CRISPLD1, CRNKL1, CSAG2, CSAG3, CSGALNACT1, CSNK1G3, CSPG4, CTHRC1, CUL4B, CXCL10, CXCL13, CYBB, DACT1, DARS2, DBF4, DCAF13, DCAF17, DCAF7, DCBLD2, DCK, DCLRE1A, DCLRE1B, DDX18, DDX3X, DEK, DFFB, DHFR, DHX15, DHX40, DHX9, DIAPH3, DLC1, DLGAP5, DLX1, DNA2, DNAJB4, DNAJC10, DNM1L, DOCK10, DOCK7, DPY19L1, DPY19L3, DPY19L4, DSCC1, DST, DTL, DUSP6, E2F3, E2F5, E2F7, ECT2, EDNRB, EIF2A, EIF2AK3, EIF2AK4, EIF3E, EIF4A2, EIF4B, EIF5B, ELAPOR2, ELOVL5, EME1, ENO3, ENOX2, ENTPD6, EP400, EPHA3, EPS8, EPYC, ERBB3, ERO1A, ESCO2, ETNK1, ETV1, ETV4, ETV5, EXO1, EXOC2, FAM168A, FAM216A, FAM3C, FANCD2, FANCI, FAP, FASTKD2, FASTKD3, FBH1, FBXO5, FCGR2A, FCGR3A, FCGR3B, FCRL5, FDCSP, FERRY3, FGF13, FIGN, FIGNL1, FKBP11, FLOT1, FN1, FNDC1, FNDC3B, FTH1, FTHL17, FUCA2, FYB1, FZD3, FZD5, G2E3, G3BP2, GABBR1, GABRG2, GALC, GALNT5, GALNT7, GAS7, GBE1, GBP1, GBP3, GCNT2, GDF11, GFI1, GGCX, GIT2, GLCE, GNB1, GNG2, GNG7, GOLM2, GOLPH3, GOLT1B, GORAB, GPR180, GPR34, GPR65, GPR85, GRK3, GSDME, GSPT2, GTF2A2, GTF2I, GUF1, GXYLT1, HAUS5, HAUS6, HAVCR2, HDGFL3, HEATR1, HELZ, HHEX, HLTF, HMCN1, HMG20A, HMGA2, HMGN4, HMMR, HNMT, HNRNPA1, HNRNPA2B1, HNRNPD, HOXB7, HPRT1, HPS3, HPS5, HRK, HS2ST1, HS3ST1, HS6ST2, HSD17B11, HSDL1, HSP90AA1, HSP90AB1, HSPA13, HSPD1, HSPH1, HYCC1, IARS2, ICAM1, IFT81, IGF2BP2, IGLL1, IGSF11, IKBIP, IL13RA2, IL17D, IL1RAP, ILF3, IMPA1, INPP5F, IPO5, IQGAP2, ITGB3, ITGB3BP, ITM2C, JAK2, JCHAIN, KBTBD2, KBTBD7, KBTBD8, KCNJ10, KDELR2, KHDC4, KHDRBS3, KIF11, KIF13A, KIF18A, KIF1B, KIF20A, KIF23, KIRREL1, KLHL5, KMO, KNTC1, KPNB1, KRIT1, LAMB1, LAMC1, LAMP2, LAPTM4B, LAPTM5, LARS1, LCOR, LCORL, LDHB, LHFPL2, LILRB1, LIN7C, LIPA, LMBR1, LMOD3, LMTK1, LOC389831, LONP2, LOXL3, LOXL4, LPGAT1, LPXN, LRP12, LRPPRC, LRRC17, LRRC8D, LRRCC1, LRRK2, LRRTM4, LUC7L3, LY96, LYPD1, LYSMD3, MAD2L1, MAGEA1, MAGEA10, MAGEA2B, MAGEC1, MAGED1, MAK16, MAMLD1, MAP3K7CL, MAP4K4, MATR3, MCM10, MCM3, MCM8, MCPH1, MDM4, MED14, MED29, MEF2C, MEGF10, MELK, MELTF, MESD, MGP, MIA, MKLN1, MMGT1, MMP12, MMP16, MND1, MPPED2, MPZL1, MRAS, MRPL42, MRPS6, MS4A4A, MSH6, MSN, MSR1, MTBP, MTERF1, MTERF3, MTHFD1L, MTHFD2L, MTIF2, MTMR6, MTPN, MTR, MTRR, MYBL1, MYBPC1, MYBPH, MYH1, MYH3, MYL1, MYO10, MYOT, NAE1, NAMPT, NANOS1, NANP, NARS2, NAV2, NBEA, NBN, NBPF1, NCAPG2, NCAPH, NCBP2, NCEH1, NDC80, NEDD1, NEDD4L, NELL1, NES, NETO2, NF1, NHLRC2, NIN, NIPBL, NLGN1, NNT, NOL11, NOLC1, NOM1, NONO, NOX4, NPM1, NR0B1, NR2F1, NRP2, NSD2, NT5DC3, NUB1, NUDCD1, NUDT21, NUDT3, NUDT4, NUF2, NUFIP1, NUP133, NUP153, NUP160, NUS1, NXPE3, OPA1, OPN3, ORC5, OSBPL10, PACC1, PAIP1, PAK1IP1, PAPSS2, PARP1, PARPBP, PBK, PCDH7, PCDH9, PCLAF, PCM1, PCNX4, PDE4B, PDIA4, PEG10, PFAS, PFKM, PGBD1, PHACTR1, PHC1, PHF14, PHF20L1, PHLDA1, PHTF1, PHTF2, PIGM, PIKFYVE, PIMREG, PIP4P2, PKD2, PLA1A, PLA2G4A, PLAC8, PLAG1, PLAT, PLEKHA8, PLK1, PLP1, PLPPR5, PNPT1, POC1B, POGLUT2, POLQ, POLR1B, POLR2B, POPDC3, POT1, POU2AF1, PPARGC1A, PPAT, PPFIBP1, PPHLN1, PPIL1, PPM1B, PPM1E, PPM1H, PPP1CC, PPP1R3B, PPP1R3C, PPP1R9A, PPP4R3B, PRC1, PRDM13, PREPL, PRKACB, PRKAG3, PRKD1, PRKDC, PRMT6, PRPS2, PRR11, PRRC2C, PSD3, PTGES3, PUDP, PUM2, PUS7, PUS7L, PYHIN1, PZP, R3HDM1, RABEP1, RAD18, RAD21, RAD54B, RAD54L, RANBP17, RAP2B, RASSF4, RASSF8, RBM25, RBM26, RCAN1, RCN1, RCN2, RDX, RFC4, RFTN2, RIPOR2, RLBP1, RNASE2, RNF114, RNF138, RNF150, RNF2, ROCK1, ROCK2, ROPN1, ROPN1B, RPL22, RPN2, RPS6KC1, RRAGB, RRM2, RRN3, RRS1, RTKN2, RTL6, RTTN, RUMY1, RWDD4, S100A1, SACS, SAMD9L, SAMHD1, SAMSN1, SASS6, SAXO6, SBNO1, SDCBP, SEC23IP, SEH1L, SEMA3A, SEMA3D, SEMA6A, SEPTIN7, SERP1, SERPINE2, SESTD1, SFRP4, SGCD, SGCE, SGK1, SH2B3, SH3KBP1, SH3TC2, SHC4, SHCBP1, SHMT2, SHROOM2, SIX4, SKA1, SKA2, SKA3, SLC20A1, SLC25A13, SLC25A36, SLC26A7, SLC2A13, SLC30A9, SLC35B4, SLC37A3, SLC38A2, SLC40A1, SLC43A3, SLC6A15, SLC71A1, SMC3, SMC4, SMCHD1, SMPX, SMS, SMYD1, SNAPC3, SNRK, SNRPE, SNTB1, SNX10, SNX4, SOCS6, SORBS1, SORL1, SOX11, SOX2, SPCS2, SPDL1, SPP1, SPRED1, SPRY2, SPRY4, SPTA1, SPTY2D1, SRPK2, SRSF1, SRSF10, SRSF7, ST13, ST3GAL5, ST3GAL6, ST6GAL1, ST6GALNAC2, STARD13, STARD3NL, STAT1, STAT5A, STAU1, STEAP1, STIM2, STK17A, STON1, STRADB, STRIP2, STX7, SULF1, SUMO3, SYNJ1, SYNM, SYNPO2L, TADA1, TAF1A, TAF9B, TARDBP, TBC1D24, TBC1D31, TBC1D4, TBC1D8, TBL1XR1, TBX2, TCF19, TEX261, TFB2M, TFEC, TGDS, THAP10, THAP12, THBS4, THUMPD1, TIA1, TIGD7, TIMP3, TIPRL, TLR4, TLR7, TM7SF3, TM9SF2, TMED10, TMED5, TMEM135, TMEM230, TMEM263, TMEM33, TMEM64, TMEM67, TMEM98, TMPO, TMX3, TNFRSF21, TNFSF4, TNS3, TOMM20, TOMM70, TOP2A, TOPBP1, TOR1AIP1, TP53RK, TPST1, TRAM1, TRAM2, TRDMT1, TRIB2, TRIM2, TRIM37, TRIM38, TRIM44, TRIM49, TRIM9, TRO, TRPM8, TSC22D2, TSLIG3A, TSPAN3, TSPAN6, TSR1, TTC17, TTC3, TTC7B, TTN, TUBB, TUSC3, TXNDC5, TYMS, TYW3, UBE2C, UBE2D1, UBE2N, UBE2T, UBR5, UBXN4, UFM1, UGGT1, UHRF1, USP14, USP34, USP46, USP8, UTP25, VCAM1, VCX, VLDLR, VNN2, VPS54, VXN, WARS1, WDFY1, WDHD1, WDR3, WDR5B, WNK4, XPO1, XPOT, YEATS4, YIPF4, ZBED4, ZBTB2, ZBTB33, ZBTB41, ZC3H7A, ZEB2, ZFP1, ZFR, ZKSCAN7, ZMYM4, ZNF106, ZNF146, ZNF175, ZNF180, ZNF181, ZNF215, ZNF227, ZNF229, ZNF23, ZNF26, ZNF281, ZNF283, ZNF3, ZNF302, ZNF318, ZNF404, ZNF449, ZNF45, ZNF451, ZNF473, ZNF512, ZNF559, ZNF606, ZNF616, ZNF644, ZNF664, ZNF697, ZNF708, ZNHIT6, ZSCAN29, ZZZ3
Column: 12916_2017_851_MOESM1_ESM.xls-S17-Unnamed_27

Genes (206): AADAT, ADAMTS20, ADCY1, AGPAT5, AGT, AMPD1, ANGPT1, ANO4, AP1S2, ARIH1, ARPP21, ASB5, ASPM, ATP1A2, BANK1, BCAN, BLM, BUB1B, CA3, CCDC34, CD19, CD5L, CDC40, CDC6, CDCA7, CDH19, CENPF, CENPK, CEP55, CGREF1, CILP, CIP2A, CIT, COL11A2, COLEC11, CPNE5, CR2, CSAG2, CSAG3, CXCL13, CXCR5, DACT1, DCLRE1A, DDX18, DNM1L, DSCC1, DTL, E2F3, E2F7, E2F8, ECT2, EIF2A, EME1, ENO3, EPHA3, EPS8, ESCO2, EXO1, FANCD2, FANCI, FCGR3A, FCRL1, FCRL5, FDCSP, FGF13, FZD3, GIT2, GNG7, HMGA2, HMMR, HPS5, HS6ST2, HSPB2, HSPD1, IFT81, INPP5F, IQGAP2, JCHAIN, KCNS3, KIF11, KLHL23, KNTC1, LIN9, LMOD3, LMTK1, LOC389831, LOXL3, LRP12, LRRTM4, MAGEA1, MAGEA10, MAGEC1, MCM10, MERTK, MMP16, MPPED2, MRGPRX3, MTBP, MTERF1, MTHFD2L, MYBL1, MYBPC1, MYF6, MYH3, MYL1, NEDD4L, NHLRC2, NIN, NR2F1, NUDCD1, NUDT11, OGT, PARPBP, PCLAF, PHF20L1, PHF6, PHLDA1, PIMREG, PLAG1, PLAT, PLK1, POLQ, POLR1B, POU2AF1, POU2F1, PPARGC1A, PPFIBP1, PPP1R3C, PPP1R9A, PRC1, PRDM13, PREPL, PRKAG3, PRP4K, PRR11, PTTG1, PUS7, RABEP1, RAD18, RAD54B, RAD54L, RBM12B, RBMS3, RLBP1, RNF2, RSRP1, RTTN, SACS, SAMD9L, SASS6, SCHIP1, SEMA3D, SERP1, SERPINE2, SFRP4, SH3TC2, SINHCAF, SIX4, SKA3, SLC20A1, SLC26A7, SMC4, SMPX, SMYD1, SORBS1, SORL1, SOX11, SOX2, SPP1, SPTA1, SRSF7, SULF1, SYNPO2L, TARDBP, TBC1D8, TCF19, THAP10, TIA1, TIMELESS, TMOD4, TPM1, TRIM49, TRO, TTN, TYW3, UBE2C, UHRF1, VCX, VCX2, VCX3A, VXN, WDHD1, XIRP2, ZC3HAV1L, ZMYM4, ZNF112, ZNF182, ZNF215, ZNF229, ZNF26, ZNF284, ZNF550, ZNF572, ZNF606, ZNF680, ZRANB2
Column: 12916_2017_851_MOESM1_ESM.xls-S17-Unnamed_28

Genes (924): AADAT, ABCB1, ABCB4, ABHD10, ABHD2, ABI2, ACHE, ACLY, ACP5, ADAM22, ADAM28, ADAM9, ADAMTS1, ADD2, ADORA3, AFF4, AGK, AGMAT, AGO2, AGPS, AKAP12, AKIRIN2, AKT2, AKT3, ALDH5A1, ALX1, AMBRA1, ANKRD10, ANKRD30B, ANKRD37, ANKRD44, ANKRD7, ANLN, ANXA10, AP1S2, AP2B1, APBA2, APOC1, APOC2, APOC4, APOE, APOL6, APP, ARHGAP26, ARHGDIA, ARHGEF2, ARK2N, ARPP21, ASAH2B, ASB4, ASPH, ASPM, ASTN2, ATAD2, ATF1, ATF6B, ATM, ATP11A, ATP13A3, ATP23, ATP6V1C1, ATP8B2, ATRNL1, ATXN7L1, ATXN7L3B, AURKA, AXIN1, B3GAT1, B4GALT6, BAG2, BAGE, BAMBI, BAX, BAZ1B, BBS9, BCAS4, BCAT1, BCKDHB, BCL2A1, BEND4, BET1L, BICD1, BIRC5, BIRC7, BMP8A, BRIP1, BST2, BTN2A1, BUB1, C12orf76, C18orf54, C1GALT1, C1QA, C1QB, C1QC, C1orf53, C5AR1, C5orf58, C7, CA8, CABCOCO1, CADM4, CALHM6, CALM1, CALU, CAMKMT, CAPN10, CASD1, CAVIN4, CBX4, CBX5, CBX8, CC2D2A, CCDC102B, CCDC106, CCDC125, CCDC171, CCDC30, CCDC50, CCDC82, CCDC88A, CCL20, CCND3, CCNF, CCR10, CCRL2, CD163, CD180, CD1D, CD22, CD300A, CD300LF, CD320, CD37, CD38, CD68, CD80, CD84, CD86, CDC25A, CDC45, CDC6, CDH19, CDK1, CDK2, CDKAL1, CEBPZOS, CELF4, CENPE, CEP170, CEP19, CERS1, CFAP96, CFI, CFL2, CGB1, CHD7, CHGB, CHL1, CHM, CHMP4B, CHRM3, CHST11, CHST6, CHST7, CHST9, CKAP2L, CKS2, CLGN, CLIC4, CLPTM1, CLSPN, CMTM6, CNST, COX7B2, CPAP, CPT1C, CR1, CR1L, CREB5, CREM, CRISPLD1, CSAG2, CSAG3, CSE1L, CSF1, CST1, CT45A1, CT45A10, CT45A2, CT45A3, CT45A5, CT45A6, CT45A7, CT45A8, CT45A9, CTAG1A, CTAG1B, CTCFL, CTNNA2, CTSZ, CTTN, CTXN3, CUL5, CXCL13, CXCL3, CXCL5, CXCL8, CXCR4, CYBRD1, CYGB, CYP17A1, DCBLD2, DCDC2, DCLK3, DCSTAMP, DDX3X, DENND1B, DEPDC1, DEPDC1B, DGKZ, DHFR, DHX37, DIAPH3, DIRAS1, DNAAF4, DNAH2, DNAJB4, DNAJC10, DNAJC12, DNAJC22, DNAJC27, DNAL1, DNALI1, DNASE2, DNMT3A, DOCK4, DPH6, DPP9, DPY19L1, DRAXIN, DTNA, DTX1, DTX3, DUSP19, DUSP4, DUSP6, DZIP1, E2F5, E2F7, ECT2, EDN3, EGLN1, EGLN2, EIF4G2, EIF5A2, ELOVL2, EMC1, EMILIN1, ENO2, EPB41, EPB41L2, EPB41L3, EPHA3, EPHA6, EPOR, EPRS1, ERCC6L, ERI1, ERICH6, ERO1B, ESCO2, ETV1, ETV4, ETV5, EXOSC2, EYA1, EYA4, FAF1, FAM133A, FAM161B, FAM167B, FAM181B, FAXC, FBRSL1, FBXO32, FBXO5, FCAMR, FCGR2C, FCGR3A, FCGR3B, FERMT2, FGF2, FGF5, FGFR1OP2, FKBP10, FLOT1, FMN2, FN1, FNDC3A, FNDC3B, FNIP1, FOLH1, FOLR2, FOXD3, FOXM1, FPR2, FRMD5, FRS2, FSTL5, FUZ, FYB1, FZD2, G6PC3, GABPB1, GAGE1, GAGE12B, GAGE12C, GAGE12D, GAGE12E, GAGE12F, GAGE12G, GAGE12H, GAGE12I, GAGE12J, GAGE13, GAGE2A, GAGE2B, GAGE2C, GAGE2D, GAGE2E, GAGE4, GAGE5, GAGE6, GAGE7, GAGE8, GALNT10, GALNT12, GALNT4, GALNT7, GAREM2, GAS2L3, GASK1B, GATA4, GATC, GCNT2, GDAP1, GDF1, GDF11, GDF15, GGA2, GIGYF2, GINS4, GJC1, GLI3, GLRB, GLS, GLUD2, GLUL, GMDS, GNA13, GNB1L, GNG2, GNG4, GNGT1, GNS, GPATCH11, GPATCH2, GPR107, GPR137, GPR158, GPR19, GPR37, GPR4, GPRC5B, GPRIN3, GREB1, GSK3B, GSR, GTSE1, H2AC11, H2AC12, H2AC13, H2AC15, H2AC16, H2AC17, H2AC7, H2BC9, H3C1, H3C10, H3C11, H3C12, H3C2, H3C3, H3C4, H3C6, H3C7, H3C8, H4C1, H4C11, H4C12, H4C13, H4C14, H4C15, H4C16, H4C2, H4C3, H4C4, H4C5, H4C6, H4C8, H4C9, HAUS8, HAVCR2, HDAC9, HEMK2, HES6, HEXD, HGF, HIBADH, HIPK3, HK3, HMGA2, HNF4G, HNRNPLL, HNRNPU, HOXA10, HOXA13, HOXB13, HOXB6, HOXB7, HOXD13, HPDL, HS6ST2, HSPD1, HSPH1, HTN1, HTN3, HYCC1, IBSP, ICAM1, IFT56, IGF2BP3, IGFBP2, IKBIP, IL17A, IL1RAP, IL1RAPL1, IL31RA, ING1, INO80D, ISL2, ISYNA1, ITCH, ITGB3, ITGB8, ITPR1, JAM3, KCNAB2, KCNE3, KCNK3, KCNQ5, KDM2A, KIAA0408, KIF18A, KIF6, KIF7, KIFC1, KLC4, KLF7, KLHL20, KLHL24, KLHL6, KLHL7, KLRC1, KLRC2, KPNA4, KRABD4, KRT12, KRTAP21-1, KYNU, L3MBTL1, LAIR1, LAMA1, LAPTM5, LATS1, LCA5, LHB, LILRB1, LILRB2, LILRB3, LIMK1, LIN28B, LINGO1, LMAN1, LMF2, LOC100533997, LOC101927345, LOC389831, LONP2, LONRF2, LOXL4, LRP12, LRRC25, LRRC34, LRRC58, LSM11, LSM14B, LTAP1, LXN, LYPD8, LYZ, LZTFL1, MAGEA1, MAGEA10, MAGEA12, MAGEA2, MAGEA2B, MAGEA3, MAGEA4, MAGEA6, MAGEL2, MALRD1, MAN1A2, MANEA, MANEAL, MAP3K12, MAP7D2, MAP9, MAPK8, MARCHF1, MARCO, MAST2, MATR3, MAZ, MCEMP1, MCM10, MDK, MEIOC, MELTF, MET, METRN, METTL21A, MEX3B, MFAP3, MGAT2, MIPOL1, MKLN1, MMP12, MMP14, MMP8, MPHOSPH9, MPI, MRTFA, MS4A4A, MS4A5, MSANTD4, MSI2, MSR1, MTCL3, MTRF1, MXRA8, MYBL1, MYEF2, MYL12A, MYO7A, MYO9B, MYOZ2, N4BP2L1, NAA15, NCAPG, NCAPH, NCBP2, NCEH1, NCLN, NDC80, NEK2, NEK9, NGFR, NKX2-2, NNT, NOL4L, NOS3, NOX4, NPHP1, NPW, NQO1, NRG2, NRP2, NRROS, NSD2, NT5C, NTS, NUF2, NUP58, NUP62, NXPE3, NXT2, OBSL1, OGDHL, OLR1, OR2M4, ORC4, ORC5, OSGEPL1, OSGIN1, OXR1, P2RX5, PABPC1L, PAX9, PBK, PBRM1, PC, PCDH10, PCDH9, PCDHB13, PCDHB5, PCLAF, PCOLCE2, PDAP1, PDE4D, PDE4DIP, PDK4, PDLIM7, PEG10, PEX13, PF4V1, PGAP6, PHACTR1, PHF12, PHF5A, PHLDA1, PI15, PIAS2, PIK3AP1, PITPNC1, PKDCC, PKN1, PLAT, PLAUR, PLCB4, PLEKHA2, PLEKHG2, PLK4, PLOD2, PLXNA1, PLXNB3, PNMA8A, POC1B-GALNT4, POPDC3, POU4F1, PPBP, PPFIBP1, PPM1E, PPP1R9A, PRAME, PRDM13, PRICKLE3, PRKAA2, PRKAR1A, PRMT1, PRR7, PRRG3, PRSS33, PSPH, PTGS2, PTP4A1, PTPN1, PTPN12, PTPN22, PTPRG, PURB, PVR, RAB12, RAB20, RAB23, RAB4B, RAB5C, RAB9B, RANBP3, RARA, RARRES1, RASGRF1, RASSF8, RBL2, RBM33, RBPMS2, RCN2, RDX, RENBP, REPIN1, RERE, RFC3, RFC5, RGMB, RGS1, RGS20, RHD, RHEB, RHOB, RHOBTB2, RHOQ, RIMS2, RNF145, RNF150, RNF182, RNF213, RNFT1, RNFT2, RNGTT, ROBO3, ROCK1, RPAP3, RRAS2, RRM2, RRN3, RUNDC1, RXFP1, S1PR3, SAMD9L, SARDH, SBNO2, SCD, SCLT1, SDSL, SEBOX, SEC22C, SEC24A, SEL1L2, SEL1L3, SEMA3A, SEMA4C, SEPTIN11, SEPTIN6, SEPTIN9, SERPINA1, SERPINE1, SESN3, SEZ6L2, SF3A2, SFRP4, SGCB, SGCE, SH3BP4, SH3GL3, SIGLEC7, SIX1, SIX4, SKAP2, SLAMF9, SLC11A1, SLC16A3, SLC16A4, SLC16A6, SLC24A4, SLC25A37, SLC48A1, SLC4A7, SLC5A4, SLC6A15, SLC7A8, SMC4, SMN1, SNAP23, SNTB1, SNX20, SOCS4, SOD2, SOX10, SOX5, SOX8, SPAG4, SPATA2, SPATS2, SPHK2, SPI1, SPOCK2, SPP1, SPRED1, SPRY4, SPX, SQSTM1, SRSF11, SSTR2, SSX2, SSX2B, ST6GALNAC3, ST8SIA4, STC1, STK17B, STOM, STRBP, STRN3, STX16, SULT1C2, SUN3, SV2A, SYMPK, SYS1, SYT1, SYT14, SYTL5, TAF1A, TANK, TAOK1, TBC1D22B, TBC1D24, TBC1D31, TBX2, TCAIM, TCF3, TEAD2, TENM3, TFDP1, TFEC, TFPI2, TFRC, TGFBR1, TGM2, THRAP3, TIGD4, TLK1, TLR4, TMC6, TMEM177, TMEM201, TMEM38B, TMEM52B, TMEM67, TMOD2, TMPO, TMSB15B, TMX1, TNFRSF10B, TNFRSF11B, TNFRSF19, TNFSF12, TNFSF12-TNFSF13, TNFSF13, TNRC6C, TNXB, TONSL, TOP2A, TP53TG3, TP53TG3B, TP53TG3C, TP53TG3D, TPP1, TPTE, TRAF4, TREM1, TREM2, TRIB1, TRIB3, TRIM2, TRIM51, TRIM9, TRMT10A, TRPC1, TRUB1, TSEN15, TTLL7, TUBB2B, TUG1, TUSC3, UBE2S, UBFD1, UFM1, UGT8, UNKL, USP25, USP53, UTP23, VEGFA, VMO1, VNN2, VPS18, VPS50, VPS53, VPS8, VTN, VXN, WDR59, WIPF3, WNK4, WT1, XAGE1B, XIAP, XPNPEP3, XRCC4, XRRA1, YIPF2, YPEL4, YTHDF3, ZBED8, ZBTB10, ZBTB45, ZEB2, ZFR, ZFX, ZFY, ZIC1, ZKSCAN8, ZMYM6, ZNF160, ZNF222, ZNF227, ZNF404, ZNF428, ZNF546, ZNF557, ZNF572, ZNF595, ZNF616, ZNF641, ZNF674, ZNF705G, ZNF717, ZNF749, ZNF777, ZNF780A, ZNF780B, ZNF827, ZNF883
Column: 12916_2017_851_MOESM1_ESM.xls-S17-Unnamed_29

Paper: PMC5458482 (part 6 of 7)
